Paper: PMC8443595 (part 4 of 4)
Gene lists read by software from the paper's tables and supplementary files (Rummagene). Names were converted to human gene symbols, whatever the organism studied; row order is not kept.

Column: 41598_2021_97418_MOESM3_ESM.xlsx-Striosome-PPIs-Protein_1
Caption: distinctive overlaps (Fig. 3b and Table 1) with the striosome/matrix interactomes (SMIs) (Supplementary Data **S2**)  Supplementary Information 3
Genes (597): ABCC6, ABCG8, ABI1, ABL1, ACTA1, ACTB, ACTN1, ACTN2, ACTN3, ACTN4, ADA, ADORA1, ADORA2A, AFDN, AFF1, AGTR1, AKT1, ALK, AMFR, ANK1, ANK3, AP2A2, APBA1, APC, APOE, APP, AR, ARAF, ARF1, ARF6, ARHGAP1, ARHGEF5, ARL6IP1, ARRB2, ASF1A, ATM, ATP13A2, ATP2A2, ATXN1, AUP1, AXL, B2M, BAD, BAG1, BAG3, BAG4, BAK1, BAP1, BAX, BCAR1, BCL2, BCL2A1, BCL2L1, BCL2L11, BCR, BECN1, BEX3, BID, BIK, BLK, BLNK, BNIP2, BNIP3, BNIP3L, BRCA1, BRMS1, BTK, CALB2, CALM1, CAMK2G, CANX, CAPN2, CASP1, CASP3, CASP6, CASP8, CAV2, CBL, CBLB, CBS, CCNA2, CCNC, CCND1, CCR5, CD19, CD22, CD28, CD3E, CD4, CD40, CD5, CD7, CDC42, CDH2, CDK1, CDK2, CDK5, CDKN2A, CDKN2D, CEBPB, CEP126, CHD3, CHEK2, CHRM1, CHRM2, CHRM3, CHRM4, CHRM5, CHRNA7, CHUK, CMTM5, COPG1, COPS5, CPT1A, CREBBP, CRK, CRKL, CRMP1, CSF1R, CSF2RA, CSNK1A1, CSNK2A1, CSNK2A2, CTBP1, CTBP2, CTLA4, CTNNB1, CTSG, CTSS, CXCL12, CXCL2, CXCR2, CXCR4, CYP4A11, DAB1, DAG1, DDC, DDR1, DGKZ, DIABLO, DLG1, DLG4, DLGAP4, DLX2, DNM1, DOK1, DOK4, DPP4, DRD1, DRD2, DRD4, DYNLL1, ECH1, EEF1A1, EFNA1, EFNA3, EFNA4, EFNA5, EGF, EGFR, EGR1, ELANE, EP300, EPB41L1, EPB41L2, EPHA2, EPHA7, EPHB2, EPOR, ERAS, ERBB2, ERBB3, ESR1, ETV4, EVL, EWSR1, F10, FAM131B, FASLG, FCGR2A, FER, FES, FEZ1, FGFR1, FGFR2, FGFR4, FKBP8, FLNA, FLT1, FN1, FOS, FOXP1, FOXP2, FSD2, FTL, FYN, GAB1, GAB2, GABRA1, GAD1, GAD2, GAPDH, GDNF, GFI1B, GFRA1, GHR, GIT1, GJA4, GK, GLUD1, GLUL, GNA11, GNA15, GNAI1, GNAI2, GNAO1, GNAQ, GNB1, GRAP, GRB2, GRIA1, GRIA4, GRID2, GRIK2, GRIK4, GRIN1, GRIN2A, GRIN2B, GRIN2D, GRIP1, GRK3, GRK5, GRK6, GSN, GSPT1, GTF2A1, GTF2E1, GTF2F1, GTF2H1, GZMB, H1-1, H3-4, H3C1, H3C10, H4C1, HADHA, HAP1, HCK, HES1, HEY2, HGS, HIF1A, HIP1, HMGB1, HNRNPA2B1, HNRNPD, HOMER1, HOXA1, HOXA9, HOXB8, HOXC11, HRAS, HSF1, HSP90AA1, HSP90AB1, HSPA1A, HSPA5, HSPA8, HTR2A, HTR2C, HTT, IFNAR1, IFT20, IGF1R, IKBKB, IKBKG, IKZF3, IL13, IL1B, IL1R1, IL1RAP, IL2RB, IL7R, INPP4A, INPP5D, INSR, IRAK1, IRS1, IRS2, IRS4, ITK, ITPR1, ITPR3, ITSN1, JAK1, JAK2, JAK3, JUN, JUNB, KAT2B, KCND1, KCND2, KCND3, KCNF1, KCNIP2, KDR, KHDRBS1, KIT, KRAS, KRT1, LAT2, LCK, LCP2, LIFR, LRRK2, LSAMP, LYN, MAGEA1, MAGEA3, MAL2, MAP1A, MAP2, MAP3K1, MAP3K10, MAPK1, MAPK11, MAPK14, MAPK3, MAPK8, MAPT, MARK3, MARK4, MAX, MBD1, MBD4, MDM2, MED1, MED21, MEIS1, MET, MID1, MME, MRFAP1, MRFAP1L1, MRPL28, MST1R, MSX1, MTNR1A, MTNR1B, MYBL2, MYC, MYH9, MYO7A, NAB2, NCAM1, NCK1, NCOA1, NCOA3, NCOR1, NCOR2, NEFL, NFATC1, NFATC2, NFKB1, NFKBIA, NGFR, NME3, NNAT, NPM1, NPY, NPY2R, NR3C1, NR4A1, NRAS, NRDC, NT5E, NTF3, NTM, NTRK1, NTRK2, NTRK3, NUP58, OPRD1, OPRM1, OPTN, PACSIN1, PAFAH1B1, PAK1, PARP1, PAX3, PBX3, PDE4D, PDGFB, PDGFRA, PDGFRB, PECAM1, PFN1, PFN2, PIAS1, PIAS4, PICK1, PIK3CA, PIK3CB, PIK3CD, PIK3R1, PIN1, PITPNA, PITX1, PLCB4, PLCG1, PLD2, PLEC, PMAIP1, PML, POT1, PPARA, PPARG, PPBP, PPID, PPL, PPM1A, PPP1CA, PPP1R1B, PPP2CA, PPP2R5A, PPP3CA, PPP3CC, PPP5C, PRKACA, PRKAR2A, PRKCA, PRKCE, PRKD1, PRKN, PRNP, PRPF40A, PSEN1, PSMA3, PSMC5, PTK2, PTK2B, PTPN1, PTPN11, PTPN6, PTPRC, PTPRJ, PXN, RAB5A, RABAC1, RAC1, RACK1, RAD9A, RAF1, RANBP2, RANBP9, RASA1, RASGRF1, RB1, RBL1, RBL2, REL, RELA, RELN, REST, RET, RGS12, RHEB, RHOA, RHOU, RNF113A, ROBO2, RPIA, RPL7, RPS6KA1, RPS6KA3, RPS6KA5, RPS6KB1, RRAS, RXRA, RXRG, SAP30, SCG2, SDC4, SDCBP, SERPINA4, SERPING1, SET, SF1, SH2D2A, SH3BP2, SH3GL3, SH3GLB1, SH3KBP1, SHB, SHC1, SIAH1, SIAH2, SLC9A2, SMAD3, SMN1, SNAP91, SNTA1, SOCS1, SOCS3, SOCS6, SOS1, SOS2, SOX12, SP1, SP4, SPP1, SPTAN1, SQSTM1, SRC, SREBF2, SRM, SSTR2, STAT1, STAT2, STAT3, STAT5B, STYX, SUMO1, SYK, TAF1, TAF10, TAF11, TAF12, TAF15, TAF2, TAF4, TAF4B, TAF5, TAF6, TAF7, TAF9, TBP, TCERG1, TCF4, TEC, TEK, TERF1, TFCP2, TGFBR1, TGM2, TIE1, TINF2, TLE5, TOM1L1, TOMM20, TP53, TP53BP2, TRAF1, TRAF2, TRIM14, TRIM28, TRIP10, TRPC1, TRPC3, TRPC4, TRPC5, TRPC6, TSHR, TTBK1, TTR, TUBA1A, TUBA1B, TUBA4A, TUBB, TUBB4B, TUBG1, TYK2, TYRO3, UBAC1, UBC, UBE2E3, UBE2I, UBE2K, UBQLN1, UBQLN4, UBTF, USP14, VASP, VAV1, VCP, VHL, WAS, WBP11, WT1, XIAP, XRCC6, YWHAG, YWHAZ, ZAP70, ZDHHC17, ZNF451, ZYX

Column: 41598_2021_97418_MOESM3_ESM.xlsx-Striosome-PPIs-Protein_2
Caption: distinctive overlaps (Fig. 3b and Table 1) with the striosome/matrix interactomes (SMIs) (Supplementary Data **S2**)  Supplementary Information 3
Genes (738): ABCA5, ABCB11, ABCG8, ABI1, ACD, ACTA1, ACTN2, ACTN3, ADAM12, ADAMTS2, ADORA1, ADORA2A, AFDN, AGAP2, AGTR1, AGTRAP, ANKIB1, ANKS1B, APC, APP, APPL1, AR, ARAF, ARF6, ARHGAP1, ARHGAP17, ARHGEF10L, ARHGEF5, ARL6IP1, ARRB2, ASF1A, ASF1B, ATF6, ATM, ATP13A2, ATRIP, ATXN1, AVEN, BAD, BAG1, BAG3, BAG4, BAP1, BAX, BBC3, BBS10, BCAP31, BCAR1, BCL2, BCL2A1, BCL2L1, BCL2L10, BCL2L11, BCL2L12, BCL2L14, BCLAF1, BCR, BECN1, BEX3, BFAR, BID, BIK, BLK, BLNK, BMF, BNIP1, BNIP2, BNIP3, BNIP3L, BNIPL, BRCA1, BRD7, BRMS1, BTK, CABP1, CACNG2, CALM1, CALY, CAMK2G, CAPN2, CASP1, CASP3, CASP6, CASP8, CBL, CCL14, CCNA2, CCND1, CCR5, CD19, CD22, CD28, CD2AP, CD40, CD5, CDC14A, CDC42, CDK1, CDK2, CDK5, CDKN2A, CDKN2D, CEBPB, CEP126, CHD1L, CHD3, CHEK2, CHRM3, CHRNA7, CHUK, CLIC6, CLNK, CMTM5, COPG1, COPG2, COPS5, CPEB1, CPT1A, CRBN, CREBBP, CRK, CRKL, CRMP1, CSF1R, CSF2RA, CSNK1A1, CSNK2A1, CSNK2A2, CTBP1, CTBP2, CTNNB1, CTSG, CUTA, CXCL12, CXCR2, CXCR4, CYCS, CYTH2, DAB1, DAB2IP, DAG1, DAPP1, DDC, DGKZ, DIABLO, DLG1, DLG4, DLGAP4, DNAJB4, DNAJC14, DNALI1, DNM1, DNMT3L, DOK1, DOK4, DOK5, DPP4, DPPA4, DRD1, DRD2, DUSP10, DUSP18, DUSP26, DYNLL1, ECH1, EDF1, EEF1A1, EEF1A2, EGFR, EGR1, EIF3F, ELANE, ELP1, ENKUR, EP300, EPB41L1, EPB41L2, EPHA2, EPHA7, EPHB2, EPOR, ERBB2, ERBB3, ERCC6L, ESR1, ETV4, EVL, EWSR1, EZR, F8A1, FAF1, FAM124A, FBXL2, FCGR2A, FER, FES, FEZ1, FGFR1, FGFR2, FGFR4, FICD, FKBP8, FLNA, FLT1, FN1, FOS, FOXP1, FOXP2, FOXP4, FRS2, FSD2, FXYD3, FYN, GAB1, GAB2, GAB3, GABRA1, GAD2, GADD45GIP1, GAPDH, GFI1B, GFRA1, GFRA2, GGA2, GIT1, GLOD4, GLUL, GNA11, GNA13, GNA14, GNA15, GNAI1, GNAI2, GNAO1, GNAQ, GNB1, GNG2, GOLPH3L, GPRASP1, GPRASP2, GRAP, GRB2, GRIA1, GRIA4, GRID2, GRIK2, GRIK4, GRIN1, GRIN2A, GRIN2B, GRIN2D, GRIP1, GRIPAP1, GRK5, GRK6, GSN, GSPT1, GTF2A1, GTF2E1, GTF2F1, GTF2H1, GZMB, H1-1, H2AP, H3-4, H3C1, H3C10, H4C1, HAP1, HCK, HCST, HES1, HEY2, HEYL, HGS, HIF1A, HIP1, HIP1R, HMG20A, HMGB1, HNRNPA2B1, HNRNPD, HOMER1, HOXA9, HOXC11, HOXC4, HRAS, HRH3, HRK, HSF1, HSP90AA1, HSP90AB1, HSPA1A, HSPA5, HSPA8, HTR2A, HTR2C, HTT, HYPK, IFNAR1, IFT20, IGF1R, IKBKB, IKBKG, IKZF3, IL1B, IL1R1, IL1RAP, IL2RB, IL7R, ING5, INPP5D, INSR, IRAK1, IRAK3, IRS1, IRS2, IRS4, ITCH, ITK, ITM2B, ITPR1, ITPR3, ITSN1, JAK1, JAK2, JAK3, JUN, JUNB, KAT2B, KBTBD2, KCND2, KCNIP1, KCNIP2, KCNJ9, KDR, KHDRBS1, KIDINS220, KIT, KLHL12, KLHL6, KRAS, KRT1, KRTAP10-1, KRTAP10-5, LAMA1, LAT, LAT2, LCK, LCP2, LDAF1, LIN7C, LNX2, LONRF1, LRP8, LRRK2, LSS, LYN, MAGEA3, MAGEB18, MAGEB6, MAGEC2, MAL2, MAP1A, MAP1LC3A, MAP2, MAP3K1, MAP3K10, MAPK1, MAPK11, MAPK14, MAPK3, MAPK8, MAPT, MARK1, MARK3, MARK4, MAX, MBD1, MBD4, MDM2, MED1, MED21, MED31, MEIS1, MET, MEX3D, MID1, MME, MOAP1, MPDZ, MRFAP1, MRFAP1L1, MRPL28, MST1R, MSX1, MTMR14, MTNR1A, MTNR1B, MTSS1, MYBL2, MYC, MYH9, MYO16, MYO7A, NAB1, NAB2, NACAD, NAMPT, NCAM1, NCK1, NCOA1, NCOA2, NCOA3, NCOR1, NCOR2, NDRG1, NDUFB10, NEDD4L, NEFL, NEGR1, NFATC1, NFATC2, NFKB1, NFKBIA, NGFR, NHLRC1, NLGN3, NLRP1, NME3, NMT2, NNAT, NPM1, NPY2R, NR3C1, NR4A1, NRAS, NT5E, NTM, NTRK1, NTRK2, NTRK3, NUP58, NUP85, NYAP1, NYAP2, OPRD1, OPRM1, OPTN, OSTF1, PACSIN1, PAFAH1B1, PAK1, PASK, PAX3, PBX3, PCDH10, PCDHA4, PCDHA6, PDE4D, PDGFB, PDGFRA, PDGFRB, PDK2, PDYN, PECAM1, PEX11B, PFN1, PFN2, PGBD1, PHACTR1, PIAS1, PIAS4, PICALM, PICK1, PIK3AP1, PIK3CA, PIK3CB, PIK3CD, PIK3R1, PIN1, PITPNA, PITX1, PKMYT1, PKN2, PLCG1, PLD2, PLEC, PMAIP1, PML, POLA2, PON2, POT1, PPARA, PPARG, PPBP, PPID, PPL, PPM1A, PPP1CA, PPP1R1B, PPP1R9B, PPP2CA, PPP2R5A, PPP3CA, PPP3CC, PPP5C, PRDX4, PRDX6, PRKACA, PRKAR2A, PRKCA, PRKCE, PRKD1, PRKN, PRNP, PROM1, PRPF40A, PRPF40B, PSEN1, PSMA3, PSMB5, PSMC5, PTK2, PTK2B, PTPN1, PTPN11, PTPN6, PTPRC, PTPRJ, PXN, PYY, RAB5A, RABAC1, RAC1, RACK1, RAD9A, RAF1, RANBP2, RANBP9, RASA1, RASD2, RASGRF1, RASGRP1, RB1, RBL1, RBL2, REL, RELA, RELN, REST, RET, RGS12, RHEB, RHOU, RNF183, RNF20, ROBO2, RPIA, RPL7, RPS6KA1, RPS6KA3, RPS6KA5, RPS6KA6, RPS6KB1, RRAS, RRAS2, RTN4, RXRA, RXRG, SAG, SAP30, SDC4, SDCBP, SELE, SERPINA4, SET, SETD2, SF1, SH2D2A, SH3BP2, SH3GL3, SH3GLB1, SH3KBP1, SHB, SHC1, SHC2, SIAH1, SIAH2, SIGMAR1, SIN3A, SLC9A2, SMAD3, SMN1, SNAP91, SNTA1, SOCS1, SOCS3, SOCS4, SOCS6, SOCS7, SOD1, SOS1, SOS2, SP1, SP4, SPNS1, SPP1, SPTAN1, SQSTM1, SRA1, SRC, SREBF2, SRM, SSTR2, STAT1, STAT2, STAT3, STAT5B, STYX, SUB1, SUGT1, SUMO1, SYK, SYMPK, SYN1, SYNCRIP, TACC1, TAF1, TAF10, TAF11, TAF12, TAF15, TAF2, TAF4, TAF4B, TAF5, TAF6, TAF7, TAF7L, TAF8, TAF9, TANC1, TBP, TCERG1, TCF4, TEC, TEK, TERF1, TFCP2, TGFBR1, TGFBR2, TGM2, TIE1, TINF2, TLR2, TMBIM6, TNK1, TNS4, TOM1L1, TOMM20, TP53, TP53AIP1, TP53BP2, TPM3, TPR, TRAF1, TRAF2, TRAFD1, TRAT1, TRIM14, TRIM28, TRIM44, TRIP10, TRPC1, TRPC3, TRPC4, TRPC5, TRPC6, TRPC7, TRPM2, TRPM7, TSACC, TSHR, TTBK1, TTC23, TTR, TUB, TUBA1A, TUBA1B, TUBA4A, TUBB, TUBB4A, TUBB4B, TUBG1, TYK2, TYRO3, UBAC1, UBC, UBE2E3, UBE2I, UBE2K, UBQLN1, UBQLN4, UBTF, USO1, USP14, USP46, UTP14A, VAPA, VASP, VAV1, VAV3, VCP, VHL, VIL1, VLDLR, WAS, WASF3, WBP11, WLS, WT1, XAGE3, XIAP, XRCC6, YWHAG, YWHAZ, ZAP70, ZDHHC17, ZFYVE19, ZMAT2, ZNF267, ZNF331, ZNF451, ZNF579, ZNF655, ZNHIT3, ZYX

Column: 41598_2021_97418_MOESM3_ESM.xlsx-Matrix-PPIs-Protein_1
Caption: distinctive overlaps (Fig. 3b and Table 1) with the striosome/matrix interactomes (SMIs) (Supplementary Data **S2**)  Supplementary Information 3
Genes (136): ABL1, ACHE, ACTN1, ADRB2, ALAS1, AMPH, APP, ARF1, ARF6, CACNA1D, CALB1, CAMK2A, CAMK2G, CANX, CASP8, CCND2, CCNG1, CDC25A, CDC25B, CDC25C, CDC37, CDH8, CDK11B, CDK16, CDK5, CDK5R1, CDKN1A, CDKN1B, CHAT, CHN1, CNR1, CREBBP, CSNK1D, CSNK2A1, CTNNB1, DAB1, DGKZ, DLG1, DLG4, DNAJB1, DNM1, EBF1, EFNA1, EFNA3, EFNA4, EFNA5, EFNB2, EFNB3, EPB41L1, EPB41L2, EPHA4, ERBB3, FGFR1, FGFR2, FGFR3, FGFR4, FYN, GLUL, GNA11, GNA15, GNAI1, GNAI2, GNAI3, GNAQ, GRIA1, GRIA4, GRID2, GRIK2, GRIN2A, GRIP1, GSK3B, H1-0, H1-5, HIF1A, HOMER1, HRAS, HSPA1A, HSPA5, HTR2A, IKBKG, ING1, JAK2, MAPK1, MAPK10, MAPK3, MAPT, MAST1, MBP, MEF2A, MET, MTNR1B, NEDD4, NEDD9, NQO1, NTRK3, PAK1, PAX5, PICK1, PIP5K1C, PPARG, PPP1R2, PPP5C, PRKACA, PRKCA, PRKCB, PRKCD, PRKCE, PRKCG, PRKCZ, PRKN, PSEN1, PTPN2, PURA, RAB4A, RB1, RPL34, RPS3A, RPS6KA3, SDCBP, SET, SNCA, SOD2, SQSTM1, SRC, SRPK2, SST, SSTR1, SSTR3, STX1A, STXBP1, TH, TP53, TRPC1, UBE2D1, WASF1, YWHAZ

Column: 41598_2021_97418_MOESM3_ESM.xlsx-Matrix-PPIs-Protein_2
Caption: distinctive overlaps (Fig. 3b and Table 1) with the striosome/matrix interactomes (SMIs) (Supplementary Data **S2**)  Supplementary Information 3
Genes (188): ANKS1B, APP, ARF6, ARHGEF15, ATPAF2, BAG6, CABLES1, CABLES2, CACNG2, CALB1, CAMK2A, CASP8, CCND2, CCNG1, CDC25A, CDC37, CDK11B, CDK16, CDK5, CDK5R1, CDK5R2, CDK5RAP1, CDK5RAP2, CDKN1A, CDKN1B, CHAT, CHN1, COL4A1, COLQ, CREBBP, CSNK1D, CSNK2A1, CTNNB1, CXCR2, CYP4F12, DAB1, DCX, DGKZ, DLG1, DNAJB1, DNM1, EBF1, EFNB2, EIF3F, EPB41L1, EPB41L2, EPHA4, ERBB3, ERO1A, EZR, FGFR1, FGFR2, FGFR3, FGFR4, FSD1, FYN, FZR1, GAK, GET4, GNA11, GNA15, GNAI1, GNAI2, GNAI3, GRIA1, GRIA4, GRID2, GRIK2, GRIN2A, GRIP1, GRIPAP1, GSK3B, H1-0, H1-5, HAND1, HCRTR1, HDHD2, HIF1A, HOMER1, HOMEZ, HRAS, HSPA1A, HSPA5, HTR2A, HTR4, HTRA2, IKBKG, IMPA1, ING1, JAK2, KIAA1549, KIF26B, LAMA1, LAMB1, LGTN, LMTK2, MAP1A, MAP2K1, MAPK1, MAPK10, MAPK3, MAPKAPK2, MAPT, MAST1, MBP, MEF2A, MET, MRPL28, MTNR1B, NDEL1, NDUFB10, NEDD4, NEDD4L, NEDD9, NES, NGEF, NME3, NOL12, NTRK3, PAK1, PAX5, PCNA, PDIA2, PICK1, PIKFYVE, PIP5K1C, PON2, PPARG, PPP1R1B, PPP1R2, PPP5C, PRIMA1, PRKACA, PRKCA, PRKCB, PRKCD, PRKCE, PRKCG, PRKCZ, PRKN, PSEN1, PTPN2, PURA, RAB4A, RANBP9, RASGRP1, RB1, RNF32, RPL34, RPS3A, RPS6KA3, RPS6KA5, SDCBP, SET, SLC17A6, SNCA, SOD2, SQSTM1, SRC, SRPK2, SSTR1, SSTR2, SSTR3, SSTR4, SSTR5, STUB1, STX1A, STXBP1, SYN1, SYNJ1, TANC1, TH, TLN1, TNS3, TP53, TRPC1, TRPV5, TRPV6, TYSND1, UBE2D1, USP36, USP46, WASF1, YBX3, YWHAB, YWHAZ, ZNF423, ZNF521
